Paper: PMC10808674
Gene lists read by software from the paper's tables and supplementary files (Rummagene). Names were converted to human gene symbols, whatever the organism studied; row order is not kept.

Column: DataSheet1.pdf-3-Patients_ID
Genes (11): IL17A, IL7, IL1RN, IL9, IL5, IL13, IL10, IL15, IL4, IL2, IL6

Column: DataSheet1.pdf-4-Unnamed_0
Genes (5): CCL4, CCL3, VEGFA, CCL2, CCL5
